Paper: PMC9585219
Source: Rummagene, which extracts columns of genes from supplementary tables. Genes are given as human symbols even where the study used another organism, and not in the table's order.

Column: DataSheet2.xlsx-Table_S1-StateID; DataSheet2.xlsx-Table_S4-Unnamed_2
Caption: Click here for additional data file
Genes (5): AR, CASP4, COX5A, ERMAP, FLT3LG
